Paper: PMC10935759
Gene lists read by software from the paper's tables and supplementary files (Rummagene). Names were converted to human gene symbols, whatever the organism studied; row order is not kept.

Column: sj-docx-1-ict-10.1177_15347354241233544.docx-0-Nearest_Gene
Genes (8): SORCS2, BARX2, SEMA4D, GPR78, TSKU, TLR4, TRIB1, NLRP13
